Gene lists read by software from the paper's tables and supplementary files (Rummagene). Names were converted to human gene symbols, whatever the organism studied; row order is not kept.

Genes (11): KRT14, KRT15, KRT17, KRT18, KRT20, KRT23, KRT24, KRT3, KRT38, KRT39, KRT71
Column: pgph.0005965.s002.tsv--K_type

Paper: PMC12885268
